Paper: PMC4248334
Source: Rummagene, which extracts columns of genes from supplementary tables. Genes are given as human symbols even where the study used another organism, and not in the table's order.

Column: TSWJ2014-308042.nxml--Unnamed_0
Genes (5): NFASC, CFD, HEPH, SLC4A1, FLT3LG
